Source: Rummagene, which extracts columns of genes from supplementary tables. Genes are given as human symbols even where the study used another organism, and not in the table's order.

Genes (9): KIR2DL3 IL26 HDC EMP1 RPS7 EMP3 CDC5L RAET1E TNFAIP2
Column: aging-15-204802-s008.xlsx-Sheet1-Unnamed_28
Caption: activated dendritic cells, macrophages, mast cells, natural killer T cells, and regulatory T cells (**Supplementary Table 7**)

Genes (9): SIGLEC7 CD300LF F12 RPS9 FGF18 UBD KIR3DL1 HEY1 LAIR2
Column: aging-15-204802-s008.xlsx-Sheet1-Unnamed_29
Caption: activated dendritic cells, macrophages, mast cells, natural killer T cells, and regulatory T cells (**Supplementary Table 7**)

Genes (8): FUT5 SIGLEC9 DBNL FURIN ABTB1 KIR3DL2 ACTR3 HOXA1
Column: aging-15-204802-s008.xlsx-Sheet1-Unnamed_30
Caption: activated dendritic cells, macrophages, mast cells, natural killer T cells, and regulatory T cells (**Supplementary Table 7**)

Genes (8): HS2ST1 CCL13 NCR1 KLHL21 GAB3 RAB1A FZR1 TYRO3
Column: aging-15-204802-s008.xlsx-Sheet1-Unnamed_31
Caption: activated dendritic cells, macrophages, mast cells, natural killer T cells, and regulatory T cells (**Supplementary Table 7**)

Genes (6): HS3ST1 SLA FOSL1 PHRF1 GATM CHST12
Column: aging-15-204802-s008.xlsx-Sheet1-Unnamed_32
Caption: activated dendritic cells, macrophages, mast cells, natural killer T cells, and regulatory T cells (**Supplementary Table 7**)

Genes (6): CLIC3 BCL11B TSLP GFPT2 HLA-DQA2 IGFBP5
Column: aging-15-204802-s008.xlsx-Sheet1-Unnamed_33
Caption: activated dendritic cells, macrophages, mast cells, natural killer T cells, and regulatory T cells (**Supplementary Table 7**)

Genes (6): SIGLEC5 SLC7A7 KANK2 IVNS1ABP GPR25 CDH3
Column: aging-15-204802-s008.xlsx-Sheet1-Unnamed_34
Caption: activated dendritic cells, macrophages, mast cells, natural killer T cells, and regulatory T cells (**Supplementary Table 7**)

Genes (6): LDB3 SLAMF9 MYL6B KIR2DL2 SPP1 GREM2
Column: aging-15-204802-s008.xlsx-Sheet1-Unnamed_35
Caption: activated dendritic cells, macrophages, mast cells, natural killer T cells, and regulatory T cells (**Supplementary Table 7**)

Genes (51): N4BP2L2 MRTFA DENND6A KMT2C KLHDC4 CD164 ZNF83 ATE1 PTK2 TAOK3 WDR26 ECH1 SEC11A TNRC18 NAP1L4 ZNF721 ANKRD11 PPP3R1 HNRNPC IP6K2 XPO1 FBXO11 JMJD1C SAMHD1 SIK3 STAU1 COP1 TNPO3 SYBU SRPK2 MBOAT7 C5orf15 SEC13 ATAD2B STK40 TMEM131 RMDN1 ZFC3H1 PDE4D PPP4R1 WAPL TSLIG1 POPDC1 DHX32 VPS37B PPID RBM47 USP34 PIGU ELF2 NUGGC
Column: aging-15-204802-s019.xlsx-Sheet1-Supplementary_Table_18_The_differences_of_A-I_editing_frequency_of_the_genes_between_WM_Score_high_and_low_groups_in_TCGA-STAD_cohort
Caption: differential A-to-I editing rates and analyzed their association with patient prognosis (Figure 8E and **Supplementary Table 18**)

Genes (1677): CHUK HOXA4 CFI PSEN1 YKT6 AZIN1 NPR2 HMMR PRAF2 TERF2IP PMS1 ESCO2 BHMT2 CBLB MNAT1 DPY19L2 HAGH SPAST MAN2B1 CENPQ METAP2 ZNF41 DTL SLIT3 SHANK3 BUB1B PODN SEPHS1 KLHDC7B ANKRD6 CSTF2 SETBP1 FAM110B MSH6 PLK4 GAS6 POLR2D PBXIP1 ASB7 COPS3 PRPF40A INTS2 RRP15 HSPD1 API5 UBE2S LIN7C HNRNPC ABL1 SAMD4A BUB1 PSMC6 ZBTB11 SLC25A33 AFAP1 RECQL4 MRPL1 NOPCHAP1 HSPA9 POLR3K RAB7B AKAP5 ARHGEF18 ZNF367 LSM6 FGD5 PSMB9 CENPH EFEMP2 SGSM2 CDCA3 PPA1 NTN1 KANK2 RPS6KA2 MGST1 SNW1 CSNK2A1 DMAC2L ARHGAP22 EPSTI1 CYSLTR2 KPNA3 DDR2 RLIG1 R3HCC1 CHST3 GFER TGFB1I1 GTF2I ZFYVE1 ACTR3B SH3PXD2A TRPC1 RGMA HS2ST1 SLC25A32 CNIH4 PRPF19 CCDC117 NOX1 PIBF1 PRPS2 GTF2F2 RING1 FEN1 ZNF484 MSX2 TEF STOML1 CDC123 CPSF2 HCFC1R1 PDE2A ASB1 TGFBR1 GLI2 GLUD2 DUSP2 LRRFIP1 MRPL45 PSPC1 PARG FHOD3 DDX21 KLF5 CLSTN1 NUP160 ZBTB4 PDCD10 MYO1C RILPL1 UCN3 MAD2L1BP NANP FBXL2 METTL5 PEG3 NUP37 KIF14 HAT1 PDE12 BUB3 MAPKBP1 UBA2 MTCH2 EVX1 LATS2 PLEKHH2 DLG1 TMEM182 CYGB MED28 NXT2 RAMP1 ILF3 CYRIB ADRA2B TCF19 ALG8 ILK OCLN ZNF253 CNOT9 CDC40 DUSP26 CHTF18 VBP1 HDAC2 CD151 PRKCE IARS2 SLC35E1 PSMD13 ZNF485 IGFBP4 MAP1A PDIA3 RNF138 UXS1 DIP2C CACYBP PPP1R14A ADK COPS5 MAD2L1 SLC22A17 NHSL2 CD46 ZNF467 TCF20 MRE11 TMPO RASL12 LIN9 TIMM8A GLRX2 KCNIP2 ZFPM1 MTX1 PPP5C NUDCD2 CASP10 AAK1 PNPLA6 PDGFRB NUFIP1 JUND SH3BGRL3 MRPS22 CERK SCN1B TRUB1 PLXDC1 MTDH GGH EIF3M CSNK1G1 XPC ZNF273 LRRC8A FAM120B SEH1L CLDN5 HPSE PLEKHF2 NUP107 SQLE MLLT10 FANCB CRELD1 PDPR RAD21 FLAD1 MYOM1 MPZL3 ULK1 PRPF38A RUNX1T1 APOL6 DLAT TSPAN9 PDZD8 GALNT11 PIGW ACAT2 INTS8 CLOCK R3HDM1 METTL6 ZNF146 MMP12 UTS2R CENPE RAN CXCL3 ZNF184 FOXN2 DENND2B TARS1 DENR PGM2 SELENOM TESK1 DDX1 MRPL35 NFIX RCC2 GNA11 RARS1 TFDP1 TATDN1 NRXN2 FERMT1 TIGD7 KIF23 NUP155 CKS1B PPP1R8 NDUFAB1 DLG4 MPDZ CBARP IGFBP6 RASGEF1B MPPE1 POLR1H H2AC4 ZNF680 RAD54B ABHD14B TMEM67 NGDN CCT6A MRPL42 C10orf88 CIP2A FARP1 TAMALIN RHEBL1 PRMT5 IGFL2 CKB AQP11 ZNF264 PHF2 MTF2 SMNDC1 METAP1 BZW1 PLEKHM2 KIRREL1 RIOX2 CHEK2 CLEC4E TSPAN6 UNC5B ZNF200 RAD51AP1 CCNC PARD6B NAV1 RAB5B DYNC1LI2 YARS2 RANBP1 WDR82 FBXL22 SARM1 FAM124B FOXF2 TARS3 DCLRE1B KPNA2 XKRX MCTS1 SLC39A9 PLXNB2 ATAD3A TARP SHC2 TSHZ2 RACGAP1 LXN KCTD15 SUMO1 CDK2 DNAAF9 RFC2 NR2F1 PPP2R3A RPN2 KLF11 RIDA MRGPRF CRIP2 ARHGAP1 DNTTIP1 CNTNAP1 RBPMS2 KCNA5 CIRBP PRIM2 RPAP3 MYB CISD2 SOD3 AMD1 GTF2H3 PPM1M PPP1R3E PLPPR2 TSPYL2 MRPS30 MNT OXSM SGSH VPS37C KLHDC1 TP53INP2 CPAP NARS2 CLEC11A WHRN ZC3H15 LUZP1 TMEM33 MFGE8 FNDC5 PSMA4 PDSS1 RNF6 NBN PRPF18 DAB2 SLC25A23 FXYD6 NAGS GLT1D1 PLPP3 SPATA20 CCDC43 MRS2 RCHY1 TOMM22 MAP1LC3A AP1S1 EXOSC8 ZNF644 MRPL16 E2F5 SEC31A LZTR1 DOK6 IFNG RBSN CKS2 NR1H2 TREM1 NOB1 MXRA7 CSTF1 RTN4IP1 IL4R ASPH BTBD8 NUDT21 GRPEL1 ATP2C1 LONRF2 GTF2A2 TRIM52 TEC MAP6 NUP98 PPM1F COL8A1 TGFBR2 CRAT CCPG1 ZBTB47 RNF149 ABHD4 STK16 FZD4 RNFT1 GUCY1A2 ABCD3 SLF1 GTF3C3 ISLR RFC4 ZNF540 PM20D2 NCOA5 RSRC1 DEPDC1 NOTCH4 TNS2 WDR90 RPP38 PRIM1 ZNF211 AMMECR1 NAE1 RPA3 OAS3 TNS1 ZCCHC4 EGLN1 KIAA0513 LRRC8B STT3A IMMT SNTA1 ZNF138 OTUD6B PPP4R3A RAB9B TMEM68 MED4 ZFHX3 PHETA2 CTDSPL2 GLMN LYAR ZZEF1 ALG14 TBPL1 HEATR3 CERCAM PAICS PLCH1 LTBP4 CAPZB RNASEH2B NCAPG2 UBE3B TRIM24 RBPMS GRPEL2 TSN STAG2 QRSL1 BOC TXNDC11 HDC CDV3 CRNKL1 PMP22 HOXA2 DUSP22 LRRC37A2 MTFR1 GPIHBP1 AGPAT5 HACD2 LOXL4 CCNH STEEP1 DNAJC9 SEMA4C CAMLG RAD1 SNX5 CD80 ESCO1 LAMB2 KCNK9 CENPI CCL20 ZNF343 CKAP2 RAI14 ST6GALNAC6 WDR13 PTCH1 SLC16A1 SETD6 GSTM3 C1QTNF1 ZWILCH SMARCA5 CASP8 PPAT MRPL32 DCUN1D5 GART DAAM2 CDH6 PSMC4 WBP2 ZNF79 PRPF6 GOLGA1 PHC2 OLFML2A HSPA12B MET PPHLN1 ADCY4 MGLL CASP6 ITGA10 GNAI3 CDC23 POT1 MAPKAPK5 ARL6IP6 MCCC2 PBK PCYOX1 ZNF460 MRPL48 COL4A5 NDC80 ATP1B3 DCK ZBTB6 PIP5K1C IFT52 RNF10 YBX1 USP11 C1GALT1C1 UTP11 N4BP1 HELLS TSLIG3B RTL8C LNX2 DNAJB5 YWHAB C1QBP HOXB4 NBL1 COP1 PGM3 LBR UCHL3 STK26 MITD1 AK2 SORBS1 WFS1 NEK2 CCL18 PAPOLA ACADVL TBC1D17 FASTKD2 PRICKLE1 TFB2M PDIA6 TTK PGK1 A4GALT TMEM35A MACF1 IDH1 NIP7 UTP6 TWF1 MASTL TAF8 TMEM43 MINPP1 TRAIP GNB1 ZIC5 RRM1 TRIM8 PRICKLE2 NFXL1 NCAPG BRD3 CAPRIN1 GCC1 YTHDF2 C1orf115 WWC3 LTV1 PACSIN2 CHRNA3 TFRC PACS1 TMEM123 ZNF174 KCNK15 MRC2 RAB2B DHX15 CCNB1 UMPS SPOP TRMT5 ACVR1 HMGCR OSGIN2 AVPR2 PKP2 HSPA14 CCDC3 ZSCAN16 CENPN TSC1 HSPE1 ACACB CXCL11 NUDT5 MIPEP TIMP2 DMPK BDKRB1 ADAM10 RNF150 ALG5 POMP GFM1 LTAP1 SNRPA PHC1 SGO2 GRK4 PCOLCE QTRT2 PSMA2 INHBE MARS2 EMILIN1 PPP2R1B AP2M1 NEDD1 TOMM40 BCLAF1 ARPC5 RIPOR1 CRLF1 TBC1D13 EXOSC9 TRIAP1 TCTN1 PPP2R5B CCDC92 MRPL19 GUF1 MKNK2 BGN COL5A1 MTHFD2 TBC1D2B PTCHD1 DUSP12 TIMM9 GBP5 LIMS2 LHPP LPP NFE2L1 MSH2 PPP3CB UNC45A CSRP1 ADNP ACTN1 COQ2 NRAS RBIS MAPK7 ICA1L NLGN2 PTPN2 WTAP EXOC6 CCDC9B WFDC1 HOXA5 SUCLA2 ICAM1 UEVLD HSP90AA1 IRAG1 ZNRF2 YME1L1 PIN1 EIF4A3 KATNIP STRAP SCML1 PTGIR TMEM88 XPOT TMEM38B PDHX ZWINT SSB ANKDD1A WARS1 KBTBD6 CENPK DRD2 AEBP1 PSAT1 RBM26 TXNDC9 CCDC22 NPDC1 MRPL50 GGT5 NAPG GSTCD POLE2 PMAIP1 MYOCD PIGF ROR1 ABCC4 RFC3 SNRPB2 WDR88 SLBP IL11RA CREBZF ZBTB20 BCCIP CYB5R4 LRCH3 MRPL55 TASP1 CUBN RPE ZUP1 NLK TMEM184B PRMT3 MORC4 RRAS VCL SERP2 EXO1 CUEDC1 ETV2 ITPKB SLC30A6 CYFIP2 PES1 VAMP2 MAGEA11 KCTD2 NCR1 MEF2D NUP35 DDX20 NUCLEOLIN TPM2 ANLN VTI1A SMC3 GZMB USP10 TRMT11 BOLA3 HMGA2 CLPX GINS3 LSAMP NSD2 SMARCD3 LZTS2 H3C7 POF1B SRPK1 MVP ARHGAP11A CLIP3 RBM45 PCGF6 SVEP1 SLC71A2 TMEM14B C14orf132 FIGNL1 COIL PCNA ERH PRDM2 MANEA GPD2 AIFM3 NFATC4 ZNF605 ACTB CD248 RXRA OCEL1 PTPRM MPHOSPH9 COMMD8 AK7 BPNT2 AMOTL1 GNAI2 TMEM115 SIX5 CLP1 NIF3L1 PINK1 EBPL APOL4 PMPCA PRPH2 VPS13D DACT3 DEK ASPM RABAC1 CAVIN3 ERG28 CCNE2 SCYL2 MBD2 IDS KIF21A ADCY9 VEZF1 PTGES3 PACS2 PDE1C DTX3 SORBS3 SOBP USP43 TOP1 EEF2 NLRX1 RMND1 CIAPIN1 GTF3C4 PPP4R2 CYB5R3 AFG2B C18orf21 PCDHGA9 POLR3F NUP205 CEP57 POLR2G ORAI3 FBXO5 HMGN1 CBX7 GRHL1 CTSO PHF14 ACTR6 PEAR1 CCT4 SFPQ LTBP3 SLC39A6 RRM2 RAF1 GAD1 C2CD2 ROGDI NUDCD1 PSMD11 CHORDC1 PNO1 RASA3 ECHDC2 RAB11FIP5 SIDT2 DOK1 MRAS STIL FBXO28 APCDD1L CYB5R1 GDI2 MALT1 NEIL3 NECAB1 MRPL30 CALCOCO1 RASD2 COG3 MFN1 TRNT1 P3H1 EHD2 RHOQ REEP1 JAM3 STAB1 ASCC3 DIAPH3 FOXJ2 ENTR1 MYO9A BID SYNCRIP GDF11 PLCD1 GET3 RAP2C CLCN6 ZNF516 ERCC8 MID2 PLVAP DDX27 SPATS2 RELT SLC35B4 OBI1 TYMS FAM20C KIF15 WDR5 MEFV SNRPD1 PUS7L GARRE1 COMMD10 AKAP13 FYCO1 SART3 ACP1 XRCC4 PAK3 PSMG1 TFAM LSM5 MRPL47 POLR1F PTMA TENT5B NUP54 DENND2A CTDSP1 CHEK1 NKX6-3 PTTG1 ZNF274 ZEB2 C5orf22 ATF1 SAAL1 GBF1 HIC1 MTX2 SNRPF XPO4 CCDC138 YPEL3 PLCXD2 TUBGCP3 COL18A1 NPAS3 SETD1B CHKB CHCHD2 NTF3 BMERB1 CACNB3 CNOT12 ERCC6L NFS1 PATZ1 MREG PAIP1 CDC25C ACTL6A PPID XRN2 SH2D3C MRPL22 DHFR DLG2 SYNGR1 CORO6 PSMA3 SCUBE2 SCRN1 ASCC2 EFHD1 COL16A1 OSBPL5 BRD7 CTR9 GPKOW G3BP1 TUBD1 IVNS1ABP ATE1 CPXM2 PDAP1 CSE1L TCEAL3 EN2 FAM89B WDR76 HYI CD99L2 TIMM13 FBLN1 HSPB7 ZNF827 UBE2V2 CACNA1H ZNRD2 MATR3 AP1M1 SMC6 TMEM91 SECTM1 SPTY2D1 TFE3 RBM12 CPSF3 NOC3L ABLIM3 SLC25A40 BRCA2 ADAM33 PER3 ABCB10 TPRKB EML4 TFEC SLC27A2 MRPS7 NCOA4 RASIP1 PCDHGA1 IDE GMNN FES ZMIZ1 CCT8 DNAJA1 PEA15 PPP4R3B GNG3 LDHAL6A VASN TUBG2 GTPBP4 HMGN2 YTHDF1 COPS7A YJU2B PARP9 H4C13 COL6A2 PEX10 OGFR DBI ZNF283 THNSL1 MECP2 MRPS18C MRPS17 CDC42BPA PPIL1 NOLC1 TRMT61A FAM76B RFC5 ECT2 PHF1 CLN8 CAND2 TAF5 ZNF358 ZSCAN18 FEZ1 ADHFE1 PDE8B PUM3 PDGFC CCNA2 GCA IDI1 HACD3 SGSM3 SELENOW LCAT ZYG11B DGLUCY C8orf76 TRMT10C SASS6 GPR162 YEATS4 PANK2 ASMTL PEX13 DUT PRPSAP2 NXN SMC4 C1orf74 SNX33 RRAGC SGCA ENOPH1 MRPL44 FANCF FBXO22 UTP15 DNAJA2 UCHL5 MAP4 NDFIP2 USP4 CASQ2 RBM5 WDFY1 MIER3 DAPL1 ITGA5 MXRA8 GOLGA8A TIGD2 CIAO2A SP5 ACTR1A EEIG1 MRPS23 ODR4 FAM234A CDK7 SGIP1 TMEM45A TAP2 RABGAP1 SRP72 PIGA LACTB ME3 CXCL9 SCD SNRPC GCH1 TPCN1 ATP11A LARGE1 MRPL11 CTDSPL PLAT MIX23 SMC2 ZBTB16 RPRM DONSON MCM6 CARNMT1 ZNF385D KIF2A SEPTIN4 SMARCC1 PLAA TK2 SLC35F5 PPIH HPS3 EFNA5 VPS50 POPDC1 COPZ2 ZNF165 ITGB3BP GFM2 RIPK2 LDHA ABCA3 MRPS31 RBBP8 RNF185 PAWR ZDHHC20 TMOD3 VCPIP1 SPSB3 TM9SF2 LARP6 TBC1D9 EIF4E PTPN12 APOO GATA2 ADSS2 NCBP1 NAT10 CCM2 LAP3 ZNF471 STAT1 NME1 CDC7 LMO3 SYDE1 PPP1R13B HK1 PSME1 DSN1 NUP58 MAP3K3 HSPG2 PSTK TOPBP1 LIPC ERLIN1 SLC30A1 ATP2B4 STON1 BCL2A1 RBBP9 ITGA7 CDC5L DCLK2 SLC4A1AP STMN1 IL32 TRIOBP CHCHD3 P3H3 LY6G6C TTLL7 SPTAN1 ALG6 ZNF92 KIF13B TMEM209 TAF5L KCNK13 ZNF362 GNA12 LYPLA1 RFT1 SMU1 GNAO1 IFIH1 YWHAQ CENPA E2F8 ARF6 CIMIP5 NIT2 MAP2K6 IGF1R ELOC E2F7 R3HDML SORD SNX10 TMED2 CPA3 LOXL1 MYBL2 VRK1 PPP1R9A GADD45GIP1 DEPDC1B RDM1 ZKSCAN1 HPRT1 PSMA1 MRPL3 STT3B WDHD1 PRR15 LZTS1 DNAJC4 DHX9 LIN54 HSPH1 LEO1 SLC27A1 LARP4 CUL4A TNFRSF1A C1orf198 CXCL10 RMI1 VGLL4 HSPA4 IQCB1 SLC25A34 ARHGEF17 DLL1 PFDN2 MCM10 MTFMT MAPK14 DTNA MRPL39 USP28 THSD4 SALL2 MGAT1 YWHAE ROR2 HSPB1 NISCH MRPL15 NCBP2 USP1 ARL5B CRLS1 CCNB2 WASF2 DSCC1 TTC27 NUF2 LRRC32 PIH1D2 UBE2T THY1 DDX28 MELK MRPL18 MND1 HSPB2 ZNF670 CASP5 SNRPE MYC MYL6 NR2C1 SCO1 EXOSC3 TMEM161B HNRNPD NUAK1 TMTC4 GARNL3 ZSWIM6 ARHGEF10 TCF4 RB1 MLXIP ADGRA2 SLC27A5 NOTCH3 POLR2K CXCL1 ARHGAP12 ATP23 NUP88 UGT8 TIPIN FASTKD3 CAVIN1 NCOA1 PTPN11 ARMCX4 CTLA4 ZDHHC7 ANP32A MTMR9 TAGLN TGDS NFIC TIMM8B MRPL13 PDLIM4 KNL1 DCLRE1A ZNF556 HSPA12A CAMTA2 HECTD3 CORO2B BCAS3 RRN3 STK3 GABBR1 PIK3CB RBM15B TRO BRIP1 GTF2H1 FH GK WDR37 EED WASHC5 SUDS3 HNRNPF CENPL ZNF10 CD274 POU2F1 FMNL3 OSR1 BZW2 ZW10 CHAC2 THOC7 HELZ SUGT1 EAF1 TSPYL4 EIF3J SCAMP2 ECE2 CBFB BCAN COQ3 GON7 TMEM108 CLTB NCAPH TIMM17A NPHP3 FOXP3 PDS5A CD2AP SPECC1L PSMD14 STOX2 PCDH17 CDKN3 DCPH1 ARMC1 EEF1E1 GRAMD4 RNGTT BBS4 MYH9 BRAP SEC23B CYB5B EMG1 VPS39 APAF1 RAPGEF3 HTRA1 PHLDA3 NUDT15 TSLIG2 YTHDF3 DHX37 CCDC102A KIF11 BAZ1A BMAL2 SIRPG HEATR1 GPR153 EVC PRMT2 TAF1A CTSF CCDC107 ZYX GPBAR1 VRK2 ZNF267 PDZD2 PSMD10 EPB41 MEF2A FANCM PALM C2 SCMH1 EIF1AD NMI H2AZ1 ILF2 CUL2 NDUFA11 CCT5 RFLNB DNAJB2 IQSEC1 EVL WTIP NKAP NOL11 TRMT6 RCN2 BBS1 NUSAP1 STAC3 CSPG4 NSMCE2 HOMER1 PSMB8 WDR89 PMM1 C9orf43 AASDHPPT VWF TAF1B SPRYD3 SLC16A2 ACVRL1 TLE5 SKP2 ABI1 RTKN2 CCDC106 ING1 SH2B1 ANP32E SPSB1 ARL2BP GEMIN7 STUB1 MPHOSPH6 MED30 LYSMD2 UBE2D1 GATC SPC25 ZBTB33 SRP9 COL6A1 GINS1 EPRS1 NXF1 HMGB2 GAK DTYMK TIPRL AGPS RASGRP2 QSER1 ZMAT1 WDR62 SFXN3 NUP50 DPM1 MAPRE1 NFE2L3 KLHL3 GPR143 PBX3 ADD1 FANCI ABHD8 GLI3 SH3BGRL IPMK SMTN HMBOX1 ABCC5 ABCE1 TIGAR MAP3K10 RNF216 ATAD2 CCT2 PRKCQ GMFB INTS12 PBX1 CCDC136 CBX6 C11orf68 WDR12 RPS7 MRPL9 TNRC6B TBC1D7 FBXW4 CLSPN UTP18 BRCC3 RLF MRPL21 LMF1 ATP6V1C1 RBM34 SUSD2 SNX12 UBE2N TRIT1 FOXN3 TMED5 MRPS28 RAPGEF1 SLC39A10 COL13A1 POLG2 FAM111B HMGB1 LMNB1 HEYL UBA6 KIF18A MAPK3 SPATA17 C6orf62 DPY30 GEN1 GLG1 SLC30A4 NFASC UTP14A CEP55 PCSK9 HIVEP3 RIMS3 TMEM127 OIP5 FSAF1 SLC9A3 RFNG ZNF770 B3GALT4 PIF1
Column: aging-15-204802-s016.xlsx-Sheet1-Supplementary_Table_15_The_highly_correlated_genes_and_the_colors_of_the_modules_they_re_in
Caption: (Figure 6G). Finally, three modules were identified (blue, turquoise, and grey; Figure 6H and **Supplementary Table 15**)

Genes (539): YWHAE USP7 CACNA1H ITGA7 DDIT4 HLA-A FGF18 CDC25A MAP3K1 MAPK14 PRKACB LIN9 PFKM IL2RG CDK4 VEGFB HDAC1 MYC TICAM1 HMGCR BCAR1 ZFYVE16 CD3E BRCA1 CALM1 RGMB JARID2 CDC23 HSPA6 EIF4B HSPA2 SLC2A4 ITGA1 IL6ST LPAR1 FLNB PATJ CAV2 SMARCAD1 LATS1 PIK3AP1 MAD1L1 LIFR FBP1 GNG5 NBN SKP2 ITGB5 BCL2 ADCY3 PIK3R3 COL1A1 YWHAZ RASSF5 TCF7L1 CCNB1 RAPGEF2 LLGL1 MAP2K4 CHRD MTOR SERPINE1 ANAPC4 MAP3K3 COL4A2 BCL6 DUSP16 STRADB MCM3 GREM1 FZD6 GNB4 HLA-E PPP2R3A LIMD1 MOB1A TP53I3 ADCY9 SETDB1 FZD5 PRLR VEGFC THSD4 DUSP5 COL1A2 SERPINB5 MCM7 TGFB3 RASSF6 RB1 VDAC3 MAPK8 GABARAP BRAF CASP3 MSN ECSIT JUND MAP3K12 MAP2K6 YWHAG IGF2 SHH ARRB1 VASP CTNND1 PFN1 LIN52 TWIST1 EGFR ANAPC11 RASGRP2 CHEK2 BUB1 AKT1 KAT6A E2F3 BIRC2 GNB2 G6PC3 GNA12 RAD21 KLF4 TSC2 LEPR GABARAPL1 CSNK2A2 IL7 LUM CDC45 TCF3 PDCD1 JAK3 WEE1 CDH17 MET HSPB1 CD36 SDC4 THBS2 SNAI2 FBXW11 SESN1 BAMBI PLK4 DLG1 COL6A2 PPP2R1A REST ADCY6 ISL1 IFNGR1 MAP2K3 PIK3CB TFDP1 MCM5 PAK2 SDC2 YAP1 ROCK2 INHBB PIK3CA ITGA6 FBN1 ITGA9 RCHY1 CDK6 ARAF TRAF6 ZFP36L1 PRKD3 S1PR1 MMP2 AXIN2 CDC27 STMN1 BIRC5 NBL1 TGFB1 ITGA3 HGF RELA ORC5 PPP1R12C COL2A1 RGMA GNAI2 INSR HPSE PKN2 MAP3K4 MAPK13 CD44 AKT1S1 HSPA8 ATR RPS6KA4 ANGPT2 MCM4 MAP2K2 PCGF2 SFN COL6A3 LRP6 CACNA1D E2F2 TP53 CDC37 CDK2 PKMYT1 RAF1 CCNA2 CBL MEIS1 RXRA ID4 CAB39L SRF STEAP3 PCNA CCNB2 RPS6KA3 CDC7 TGIF1 AFDN WNT9A MAP3K7 MAP2K7 ANAPC5 TGFBR2 NFKBIA SMO BBC3 PPP1R12B PGF BMP8B RRAS ORC1 PPP2R2A CD274 EML4 FLNA RAB10 MAPKAPK5 BAX PLAUR CDC6 TNXB CCNG1 MRAS NFKBIE AKT3 SLC25A5 RAB14 E2F1 HSP90B1 SHC1 THBS3 GNAI1 AJUBA PLCG1 RRM2 RXRB HOMER1 FGFR2 LAMA4 CHEK1 GLI2 INHBA GNG11 CSF1 SOS1 SP1 CDC14B MYB PCGF6 WNT7B RBBP4 SYK CCNE1 AFP RAD50 DDX5 E2F5 RASA1 HSPG2 OSMR HIPK1 HSP90AB1 RAC1 ESPL1 CCND3 PFKFB4 RPS6KA2 PPM1D FGFR1 IL7R NFKBIB WNT2B PRKACA IGFBP3 PPP1CC HDAC2 DBF4 RPS6KB1 NUDT16L1 GNB5 ETS1 SIPA1 SHISA5 EVL FLNC ATF2 ABL1 CCNE2 TEAD3 PMAIP1 DLG4 PRKDC NLK ITGB3 ARHGEF1 VTN ITGA8 HLA-C EREG STAT1 IL1R1 MAGI3 ORC6 HSP90AA1 SCRIB FBXO25 COL4A4 ITGA11 MAP3K8 PTTG1 PPP1R12A PPP2R1B PCGF5 FBXO32 DCN MAP4K3 TP53BP2 HOMER3 CACNA2D1 PRKCZ TEAD1 PTPN11 TFAP4 CAB39 ADCY4 GTSE1 LIPE BMP2 APAF1 SLC25A4 PLK1 ITGAM NGFR SESN3 STAG1 ITGAL MLST8 ELAVL1 IGF1R RARB ACACB PPP5C TLN1 PRKAG1 COL4A5 CDC16 ANAPC16 KLF2 PPP2R5E TSC1 FASN JUP RRM2B HNF4A KIT PLK3 CYCS GADD45A GNAI3 CRKL MYBL2 APBB1IP DUSP1 STAG2 CSNK2A1 BUB1B SMAD7 PCGF3 NFATC1 ACACA RAB11B STK3 VAV3 CASP8 EFNA5 FST PAK1 LAMB2 EFNA3 GADD45G PTK2 WNT4 MOB1B CCND1 TAOK1 MAPK8IP2 MAD2L1 CDKN1A SMC1A CUL1 TIMP3 NFATC4 TGIF2 EP300 FZD3 CDC25B COL6A1 GREM2 RAC2 BMP7 PIK3CD TBC1D1 FZD8 CD63 COL4A1 PRKCI F2R TLN2 ORC4 ANAPC1 MAPK1 BUB3 DLG3 GADD45B MAP3K20 VAV2 SQSTM1 FOXM1 NKD1 SCD LTBP1 CD82 ADORA2B DROSHA TNC VWF MCM2 PRKAG2 CREB3 YWHAQ CTNNB1 CREB1 TTK CDKN2B JAK2 MEF2C GNAQ ZFHX3 NFATC3 GATA4 HIPK2 ACTB FYB1 BMP6 WWTR1 DUSP3 GABARAPL2 SMAD9 ANAPC7 CAMK2G HLA-B AMOT CAV1 HSPA1A GSK3B ARHGEF12 SMC3 ACVR2B ORC2 PFKFB2 CDC25C PLA2G4A MAPK11 RIF1 EFNA4 TBX3 FOS LAMA2 RAD1 SIVA1 LIN54 SMAD5 ID3 GNG7 MCM6 TRPM7 CDX2 PHLPP1 WNT5B PPP2R5C ITGA5 FGF7 JUN CDK1 THBS1 NRAS FZD4 MAPKAPK3 WNT5A STK4 SMAD3 PRKAA1 TAOK3 FZD1 FRMD6 SREBF1 ITGB6 ZFYVE9 ORC3 TGFBR1 PPM1B LATS2 GORAB PPP2R5D IL4R CHUK RBL1 FGF2 RAP1A FRAT1 FGF19 MAPK3
Column: aging-15-204802-s017.xlsx-Sheet1-Unnamed_1
Caption: observed in cell cycle, cell senescence, PD-1 checkpoint, and cancer-related pathways (Figure 8A and **Supplementary Table 16**)

Genes (146): RTN4IP1 LDHC AP3B2 HK3 BRSK1 RNF182 CT55 GRIN1 PDE6B ITPR1 SAMD3 PRPSAP1 CP A2ML1 H4C9 HLA-G SORL1 SLC5A12 CELF1 METTL25 VEPH1 CERS1 LRRIQ4 PSORS1C1 SPEF2 WSCD1 CCDC112 C2CD4A MBLAC2 PNMA5 BCL2L2-PABPN1 CACNA2D2 DCLK1 INSYN1 CD40LG VHL CYB561D2 LMBRD1 NUGGC USP35 B4GALT6 NFIB UGT2B17 AADAT ITIH4 MOGAT3 RFXAP ANKRD6 MYO7A RALGPS1 MMS22L KLK4 INTS13 TP63 VCX3B ORC5 COL11A2 RTN1 ATP1A3 PRRG4 SEL1L INSL4 HOMER1 NET1 BEND3 CPT1A PCSK5 ASPNAT PPP1R9A CXXC4 H3-5 MRPL1 PCLO STOX1 BMX ZNF256 PRKCSH KANSL2 OLFM1 TSHZ2 WDR20 RECQL5 NRG4 PCDH20 MND1 VIP REST TRMT5 CCL17 CCN6 DPM1 CNTD1 HELZ FAABTP ZNF440 LMX1B KCP GPR87 CLPS RBPJ HS6ST2 NDRG4 FAM13A ASCL1 SYCE1 CDK5 MINDY2 FAM149A WT1 GRIN2C RAB3C A1CF C12orf56 C21orf58 FER CANX NUP43 NDE1 NSD2 PGA5 HLA-DQA2 RASSF9 ISL1 CANT1 CST2 NKAPD1 GDPD2 SGCE RIOK1 CACNB1 SMKR1 MACROD2 IFT52 EIF1B ALG10 DPP6 BBOF1 TINAG VRTN HIPK2 CPE MYLIP SEMA4D CLMN H4C5 ARF6
Column: aging-15-204802-s018.xlsx-Sheet1-Supplementary_Table_17_The_differences_of_PDUI_of_the_genes_between_WM_Score_high_and_low_groups_in_TCGA-STAD_cohort
Caption: and low WM_Score groups and analyzed their association with patient prognosis (Figure 8B and **Supplementary Table 17**)

Genes (25): VIRMA METTL14 CPSF4 NUDT21 RBM15 CSTF3 ZC3H13 RBM15B ADARB2 CPSF2 WTAP CPSF1 TRMT10C ADARB1 CSTF1 CLP1 METTL3 ADAR CSTF2 CFI PABPN1 CPSF3 PCF11 TRMT61B TRMT6
Column: aging-15-204802-s003.xlsx-Sheet1-Supplementary_Table_2_The_mutation_co-occurrence_and_exclusion_analysis_for_the_26_RNA_modification_writers; aging-15-204802-s003.xlsx-Sheet1-Unnamed_1
Caption: CSTF3 and RBM15, ADARB1 and ZC3H13, and CFI and PCF11 (Supplementary Figure 2B and **Supplementary Table 2**)

Genes (13): CXCL10 PRF1 CD2 HLA-E VSIR GPR146 BTLA CD40 DDX4 IDO1 CCL5 B2M CCL16
Column: aging-15-204802-s010.xlsx-Sheet1-Unnamed_1
Caption: an array of immune-related functions was more active in WM_Cluster D (Figure 3B and **Supplementary Tables 9**)

Genes (12): TPO PLAT CD274 HLA-A CD19 IFIT1 CD58 SELP LAG3 GZMA CD226 VSIR
Column: aging-15-204802-s010.xlsx-Sheet1-Unnamed_2
Caption: an array of immune-related functions was more active in WM_Cluster D (Figure 3B and **Supplementary Tables 9**)

Genes (12): AHR HLA-C IFIT2 LGALS9 CD8B CD160 CTLA4 TAP1 CD27 TGFBR2 CD70 CCND1
Column: aging-15-204802-s010.xlsx-Sheet1-Unnamed_3
Caption: an array of immune-related functions was more active in WM_Cluster D (Figure 3B and **Supplementary Tables 9**)

Genes (9): CD28 CD244 PDCD1LG2 ICOSLG CXCL10 TNFRSF9 IFIT3 LGMN CXCL2
Column: aging-15-204802-s010.xlsx-Sheet1-Unnamed_4
Caption: an array of immune-related functions was more active in WM_Cluster D (Figure 3B and **Supplementary Tables 9**)

Genes (10): NECTIN3 CXCL13 CD274 CD40LG ICOS SLAMF1 HLA-DQB1 IRF7 PLAUR CCL14
Column: aging-15-204802-s010.xlsx-Sheet1-Unnamed_5
Caption: an array of immune-related functions was more active in WM_Cluster D (Figure 3B and **Supplementary Tables 9**)

Genes (9): CD80 HLA-DQB2 CTLA4 AIM2 ICOS TGFBR3 ISG20 TNFSF14 CXCL9
Column: aging-15-204802-s010.xlsx-Sheet1-Unnamed_6
Caption: an array of immune-related functions was more active in WM_Cluster D (Figure 3B and **Supplementary Tables 9**)

Genes (9): TNFSF15 MX1 SLAMF1 MMP7 PDCD1LG2 HLA-DQA2 IL11RA HAVCR2 GNLY
Column: aging-15-204802-s010.xlsx-Sheet1-Unnamed_7
Caption: an array of immune-related functions was more active in WM_Cluster D (Figure 3B and **Supplementary Tables 9**)

Genes (9): ICAM1 TIGIT TNFRSF18 TNFSF18 LAG3 HLA-DQA1 GZMB MX2 CCL11
Column: aging-15-204802-s010.xlsx-Sheet1-Unnamed_8
Caption: an array of immune-related functions was more active in WM_Cluster D (Figure 3B and **Supplementary Tables 9**)

Genes (9): IL4I1 TNFRSF25 RSAD2 IFNG HLA-A LAIR1 MX2 TNFSF4 CD70
Column: aging-15-204802-s010.xlsx-Sheet1-Unnamed_9
Caption: an array of immune-related functions was more active in WM_Cluster D (Figure 3B and **Supplementary Tables 9**)

Genes (9): TNFSF10 TNFRSF4 TIGIT HLA-DMA IL33 TNFSF9 TNFSF8 CXCL9 IL12A
Column: aging-15-204802-s010.xlsx-Sheet1-Unnamed_10
Caption: an array of immune-related functions was more active in WM_Cluster D (Figure 3B and **Supplementary Tables 9**)

Genes (7): ANXA1 TNFRSF8 TNFSF9 ICOSLG CXCL12 IL12B HLA-DOB
Column: aging-15-204802-s010.xlsx-Sheet1-Unnamed_11
Caption: an array of immune-related functions was more active in WM_Cluster D (Figure 3B and **Supplementary Tables 9**)

Genes (6): TLR2 HLA-DRB1 CXCL10 KIR3DL1 IRF1 TNFRSF9
Column: aging-15-204802-s010.xlsx-Sheet1-Unnamed_12
Caption: an array of immune-related functions was more active in WM_Cluster D (Figure 3B and **Supplementary Tables 9**)

Genes (6): HFE PLA2G2D CD86 BMPER PRF1 TNFSF14
Column: aging-15-204802-s010.xlsx-Sheet1-Unnamed_13
Caption: an array of immune-related functions was more active in WM_Cluster D (Figure 3B and **Supplementary Tables 9**)

Genes (5): BMP8A PDCD1 ITGA2 STAT1 HLA-B
Column: aging-15-204802-s010.xlsx-Sheet1-Unnamed_14
Caption: an array of immune-related functions was more active in WM_Cluster D (Figure 3B and **Supplementary Tables 9**)

Genes (5): HLA-DRB5 TBX21 CXCL11 LAIR1 MX1
Column: aging-15-204802-s010.xlsx-Sheet1-Unnamed_15
Caption: an array of immune-related functions was more active in WM_Cluster D (Figure 3B and **Supplementary Tables 9**)

Paper: PMC10333070 (part 2 of 2)
